Paper: PMC11760944 (part 2 of 2)
Source: Rummagene, which extracts columns of genes from supplementary tables. Genes are given as human symbols even where the study used another organism, and not in the table's order.

Column: 41598_2025_86694_MOESM1_ESM.pdf-125-SLC16A3
Genes (50): AGMO, SLC16A4, SLC16A6, SLC1A1, SLC1A4, SLC26A2, SLC45A2, SLC5A3, SLCO3A1, SMC2, SMC3, SMC4, SNAPC1, SNX10, SOAT1, SORBS2, SORCS1, SOX10, SOX6, SPATS1, SPESP1, SPP1, SPRY4, SRGN, STAT5A, STC1, STC2, STK32B, SYCP2, TBXAS1, TCN1, TESK2, TF, TFAP2B, TFAP2C, TFPI, TFPI2, TGFBI, THBS2, TIMP3, TM4SF1, TMEM140, TMEM200A, TMEM200B, TMEM229B, TMEM47, TMEM98, TMSB4X, TNFRSF19, TRIM51

Column: 41598_2025_86694_MOESM1_ESM.pdf-126-TNFRSF6B
Genes (32): CFAP251, TOP2A, TPD52, TPD52L1, TPM2, TPR, TRIM2, TRIM48, TRIM9, TRIP11, TRPM8, TSPAN13, TSPAN33, TSPAN5, TUSC1, TYR, UACA, UBD, UCN2, UGT8, UHRF1, VAMP8, VAV3, VEGFC, VGF, VWA5A, WIPI1, WNK4, XYLT1, ZC3HAV1L, ZNF83, ZNF91

Column: 41598_2025_86694_MOESM1_ESM.pdf-147-Gene_log2FoldChange
Genes (45): ALPP, ANKRD1, ANKRD2, ANO2, ANXA3, APCS, CAVIN2, CCDC148, CCL3, CDH5, DYSF, ECSCR, EDN1, FOLR1, HCLS1, IL18, ITGB2, KCND3, KIF17, KISS1, KPRP, KRT17, KRT34, KRTAP2-3, LRRC4C, LYPD6B, MFAP5, MOB3B, MUC2, NECTIN4, NPPB, NPR3, OLR1, PSG4, SERPINE1, STXBP6, TGFB2, TLL1, TNNC1, TNNT2, TOX, UNC13D, VSTM1, WNT7A, XIRP1

Column: 41598_2025_86694_MOESM1_ESM.pdf-148-CXCL14
Genes (48): ABI3, ADAMTS5, ADAMTS6, ADM, ALS2CL, APLN, CALB1, CD274, CDA, CDH4, CGN, CLSTN2, DUSP8, F3, FGF5, GABRA5, GAL, GBX2, GDF15, GFRA1, GNGT2, GOLT1A, IGDCC4, IL6, KITLG, LCP1, MISP, MME, MPP7, NALF2, NLRP10, PEAR1, PGM5, PIK3AP1, PLEKHA7, PPME1, RAB3B, RNF144B, SAA1, SBSN, SFN, SYTL3, TAGLN, TMEFF2, TMEM178B, TMEM40, TRIM58, TSPAN2

Column: 41598_2025_86694_MOESM1_ESM.pdf-149-OSCAR
Genes (51): AOX1, AP1M2, ARHGDIB, CD33, CDHR1, CITED2, CPED1, CYRIA, DCLK1, DMKN, FRAS1, FSTL1, HSPB8, IL2RG, IL7R, INPP5D, LUM, MAGEC1, MATN3, NEXN, NID2, NRG1, NUAK2, OR2W3, OR51B5, PAQR5, PCLO, PLCB4, PLEKHA6, PROSER2, PRR5L, PTPRB, PTPRR, RASGRF1, RGS4, RGS7, ROS1, S1PR1, SEMA3E, SH2D5, SNAPC1, SPNS2, SPX, THSD1, TIE1, TMEM45A, TNFSF4, UPK3B, WWC1, WWTR1, ZNF185

Column: 41598_2025_86694_MOESM1_ESM.pdf-150-CA9
Genes (50): ADAMTS1, ADRB2, CCBE1, CCDC80, CCN1, CCN2, CCNA1, CD163L1, CHST15, CPA4, CYP11A1, DGKI, EPB41L3, EPB41L4B, EXPH5, GADD45B, GDA, GDPD5, GREB1, HRK, IGFBP4, KCNK6, KIF1A, MUC13, MYO5B, NFASC, NPAS1, NUAK1, OR51B2, PKP2, PLK2, PNMA2, POSTN, SAMD4A, SAMD5, SCG5, SCN5A, SERPINB7, SLAMF7, SPN, SUGCT, TBC1D2, TGM1, TGM2, TRIML2, TUFT1, UCP2, UGCG, VGLL3, ZNF699

Column: 41598_2025_86694_MOESM1_ESM.pdf-151-DUSP1
Genes (49): ADTRP, ANKRD30A, ANKRD33B, ARL14EPL, CD1D, CES3, CLDN1, CLMB, CREB5, CTIF, CYTH3, DDAH1, DNAH11, DOCK2, FAP, FOXO6, HES2, HES7, HHAT, IGFN1, INSYN2B, KIRREL3, KRT18, LIMA1, LRP3, MAPK13, MCTP2, MSX1, NABP1, NLRP3, OGFRL1, P2RY1, PAGE1, PDE2A, PDGFB, PLA2G4C, PLAC8, PLCXD2, PRICKLE1, PRR16, PRR5, RAB30, RPS6KL1, SLFNL1, SSR3, STC2, USP2, ZNF431, ZNF582

Column: 41598_2025_86694_MOESM1_ESM.pdf-152-TNS1
Genes (46): ALDOC, ARC, BCAM, BDNF, BTG2, C19orf33, CAV1, CCDC85C, COL17A1, DAPK1, DENND2A, DKK1, EFEMP1, EPS8L2, F2RL2, FGD6, FUT1, GJB3, GPRC5B, HBEGF, HMOX1, IL32, LMO7, LSP1, MAOA, MBOAT2, MYCL, NETO1, NOG, PALLD, PDCD1LG2, PODXL, PPP1R1C, PRKCE, PTPRF, PTX3, RAP1GAP2, RCN3, REEP1, RFLNB, RHOBTB1, SCARA3, SLCO1A2, SRGN, SUSD1, TPM1

Column: 41598_2025_86694_MOESM1_ESM.pdf-153-JDP2
Genes (50): ADAMTSL4, ADD2, ADGRG6, AJUBA, ALPK2, ARFGEF3, ARHGAP23, BCL11A, BNC1, C4orf36, CAV2, CDC42EP1, CRIM1, DSC3, EEPD1, ETS1, EXT1, FDXR, FLRT2, GADD45A, GALNT18, GLCCI1, GRB14, HMGCS1, IL12A, IL24, JUN, KLF2, LPAR1, LYPD6, MYLK, MYPN, NLRP2, NMNAT2, NRXN3, OSBP2, PALD1, PDLIM1, PPARGC1B, RBMS2, SACK1H, SLC35F3, SYDE2, SYNC, SYT17, TSC22D2, TUBB6, UAP1, VGLL2, VSIR

Column: 41598_2025_86694_MOESM1_ESM.pdf-154-FADS3
Genes (42): ADAMTS12, AFF1, ARHGEF28, BCL2L1, CARD11, CHCHD10, CHRNB1, CISH, CMIP, COL4A6, CORO1C, CSMD3, FOSL2, GPR160, GTF2H2, HSPA4L, INKA2, KAZN, LACTB, MPP4, NEK3, P2RX5, P3H2, PAQR3, PAWR, PKP4, PRAG1, PRELP, PRKAG2, RFTN1, SAMD12, SCN8A, SEMA3F, SHROOM3, TENM2, TESMIN, TRPM2, TUBB4A, TXNRD2, WNT10B, WTIP, XG

Column: 41598_2025_86694_MOESM1_ESM.pdf-155-NTN4
Genes (46): ABLIM1, ACER2, ALCAM, ARHGAP30, ARHGEF26, ARID3A, ARVCF, CDC20, CDKN1A, CDR2L, CLU, COL12A1, CYFIP2, DDX60L, DSE, DSP, DUSP9, EFNB1, EGFR, EVA1A, FEM1C, FJX1, GFOD1, GPR85, HS3ST3B1, IRS1, KLHL29, LATS2, LLGL2, MAP3K1, NDRG1, NEK6, NNMT, PINK1, RAB15, RASSF2, SAV1, SHANK1, SLC16A10, TEC, TERT, TMOD3, TNFAIP2, TRIM22, TRIM59, YOD1

Column: 41598_2025_86694_MOESM1_ESM.pdf-156-SIK1
Genes (50): ABL2, ADAMTSL1, AMOTL2, ANKRD13A, ARG2, BARX1, BBC3, C3orf52, CHMP4C, DNAJB6, DUSP3, DUSP5, ERBIN, FABP5, FAM167A, FEZ2, FOXF2, GASK1B, GCLM, GNAI1, GPX3, GREB1L, HIF1A, IGFBP3, LZTS3, MAP1B, MAP3K21, MAST1, MB21D2, MED12L, MICAL2, MSMO1, MYL12A, NECTIN2, PLD6, PVR, RAB11FIP1, RAB3IL1, RASL11A, RBM38, RRAS2, RUMY3, SEMA3G, SLC25A19, ST3GAL1, TBC1D30, TMEM154, ZNF296, ZNF442, ZNF804A

Column: 41598_2025_86694_MOESM1_ESM.pdf-157-BOK
Genes (49): ADAMTS7, ASRGL1, BAX, BOP1, C2CD3, CHKA, CNN3, CPNE7, CYP2S1, DHCR7, DIAPH3, ETS2, FLNB, FMNL1, FRMD6, FSTL3, GATA2, GCNT1, GLIPR1, GLIPR2, GPR176, KCNH1, KRT80, LIN28B, METRNL, MITF, MROH1, NAV2, NRDC, PCID2, PDIA5, PGM2, POLR1G, PRKX, PROCR, RAB20, RASSF5, RHBDF2, RIN2, SLC7A5, SRXN1, TEAD4, TM4SF19, VOPP1, WNT3, WWC2, ZNF488, ZNF704, ZNF714

Column: 41598_2025_86694_MOESM1_ESM.pdf-158-RAB32
Genes (52): ADGRE2, ATAD3B, BNIP3, BTBD10, C12orf75, CCDC86, CDC42EP2, CHML, CHORDC1, DENND3, DLC1, DSEL, EBNA1BP2, ERCC2, EZR, FHL1, FIGN, FLII, GLUL, HERC5, IER5, IL6R, KLF5, LRRC20, MAGEA1, MARS2, MEX3B, MRS2, MTCL1, NHERF1, NHSL3, NLRP1, NRIP3, PALS1, PDGFA, PDGFRB, PINX1, PM20D2, RDM1, RGS2, RPS27L, RUSC2, SEC14L1, SPHK1, STARD8, TFRC, TMEM160, TNFSF9, TRIO, TXNRD1, USP18, ZNF331

Column: 41598_2025_86694_MOESM1_ESM.pdf-159-LCAT
Genes (51): ACTA2, ALDH1B1, ARID3B, BAG2, BCL9L, BMP2K, CALD1, CHIC2, CLUH, CRACD, CTPS1, CYP2J2, DLG1, DRAM1, DUSP2, EDA2R, EEF1A2, EGFLAM, ELL2, GCAT, IL15RA, IMPDH1, KBTBD8, KCNQ5, LPAR3, MPP3, NBEAL2, NFIA, NLN, NR2F2, NT5C2, PDLIM2, PEA15, PHLDA3, PHLPP1, PLK3, PNP, PPIF, RINL, SERINC2, SIPA1L3, SLC17A9, SLC22A15, SMURF2, STX3, TP53INP1, UCHL3, UNC13A, YDJC, ZFPM2, ZP3

Column: 41598_2025_86694_MOESM1_ESM.pdf-160-AC073150_6
Genes (46): ACSL1, ADA, ANKRD34A, ARHGAP29, BATF2, CCDC69, CDC25A, CDV3, CLTB, COMTD1, CRACR2A, CRY1, CTDSPL, CTU1, DAB2, FAM162A, FZD4, GET4, GNB1L, GPR63, HK2, IRAK1, ITPK1, JADE3, LRRC8E, NCEH1, NTMT1, OPN3, PDCD2L, PDGFC, PKN1, PPP1R13L, RASSF7, RELL2, RPL26L1, SCARF2, SLC29A2, SLC8B1, SMPD3, SQLE, SRGAP1, TAF1A, TBC1D23, TLNRD1, TMEM144, TRIP6

Column: 41598_2025_86694_MOESM1_ESM.pdf-161-FTH1
Genes (42): ADISSP, ANXA2, ARHGEF17, CASP4, CENATAC, CHST2, DAPK3, EPG5, EPHA2, FAM117A, FHL3, FLI1, FMN2, GBGT1, HPRT1, KIF1C, MAPK12, MIEF2, MTSS2, NANP, NANS, NMT2, NOAZFP, NUDCD1, PDE1C, PDXK, PHLDB2, PRPS1, QSOX1, RAB5IF, RRAGD, SDC1, SESN1, SKP2, SLC27A5, SPAG1, SPIRE1, TIGAR, TOMM40, TSPAN33, UBE2J1, ZNF25

Column: 41598_2025_86694_MOESM1_ESM.pdf-162-SLC43A2
Genes (41): ACO1, ANKZF1, ARRB1, ASCC3, CCDC124, DOCK9, FCRLB, GABARAPL1, GXYLT1, HDAC7, HOMER2, INO80C, LETM2, LRFN4, MCC, MVD, MYL12B, PLCD3, PNO1, PROSER1, PUS1, RASAL2, RHOF, RNASET2, SAPCD2, SGMS2, SH3BP4, SLC7A6, SLFN12, SLX9, SMCO4, SPTLC2, STRIP2, TAX1BP3, TRAP1, TTC27, UBE2S, VRK2, WDR77, WT1, ZFP42

Column: 41598_2025_86694_MOESM1_ESM.pdf-163-C3orf58
Genes (43): ANKRD27, ATAD3A, CECR2, CMBL, CMSS1, DSG2, DUSP16, DUSP7, DYRK2, FASN, FLNA, FTL, GCH1, GPRC5A, GRK6, HAUS2, HOXA1, HPDL, JPH1, KIAA1671, LRRC8B, MIX23, PARD3B, PFAS, PLOD2, PNPT1, POLRMT, PPM1H, PWWP2B, RAB11FIP5, RHPN2, RRP1B, SLC7A6OS, SLC8A1, STAP2, STRBP, TMSB4X, TNPO1, TRAM2, TRIM7, TTC7A, ZNF430, ZNF598

Column: 41598_2025_86694_MOESM1_ESM.pdf-164-PGAM1
Genes (44): ACAP3, ARPC1B, ASL, CSRNP1, CTDSP1, CUTC, CUX1, DPP9, EHD4, FHIP2A, FZD5, HEG1, HOXD13, IFT74, ITPKB, KLHL18, LRP11, LYN, MCTP1, MFSD11, MID1, MRPS5, NEDD4L, NME3, PGK1, PRDX6, RGS10, RHOB, RNF146, RPS6KA3, RUVBL1, SACK1G, SLC39A4, SLC7A2, SOHLH2, STIM2, SYDE1, TJP1, TMEM179B, TNFRSF1A, TRABD, TRIM14, ZNF675, ZNF880

Column: 41598_2025_86694_MOESM1_ESM.pdf-165-LBX2
Genes (50): ADD3, AHCYL2, ARSB, BAZ2B, BCAP29, BNC2, CALHM2, CDKN1B, CEP85L, CRELD1, DALRD3, DECR1, DHTKD1, FAM168A, FRMD5, HEXIM1, HIP1, HOXB7, IFT22, INTS6L, LRP6, MOK, MRPS6, NAPEPLD, NBPF10, NFATC1, NMNAT1, NRBP2, OPHN1, POGLUT1, POGLUT3, PREX1, RASA1, SAGE1, SAP30L, SCARB2, SFR1, SH3BGRL, SSH1, TBC1D4, TIAM1, TMEM121, TPBG, TXNDC15, UGGT2, USP6NL, WDR91, ZKSCAN1, ZMYND8, ZNF436

Column: 41598_2025_86694_MOESM1_ESM.pdf-166-ID3
Genes (48): ABHD2, ACP2, ARSA, ARSK, ATOSB, BBLN, CBX5, CCDC106, CD276, CD44, CHSY1, COL4A2, CREB3L4, CREM, DHRS1, DLK2, DOP1A, DPYSL2, DYRK1B, ETV6, FBXL17, GDF11, HAPLN3, IFT27, ITGA5, KCTD13, KRT222, MCOLN3, MEGF9, NAGLU, PELI2, PGAP1, PRICKLE4, SLC27A3, SMPD1, SNX21, SRGAP2B, STPG1, SUFU, SYNE3, TENT5A, TMT1B, TRPM4, TSPAN31, WDR19, ZEB1, ZNF513, ZNF558

Column: 41598_2025_86694_MOESM1_ESM.pdf-167-FAM102A
Genes (48): AP1S2, ARID5A, BACE1, BPHL, BTN2A2, CCSAP, CMTM6, DAG1, DCBLD2, DZIP3, EHD3, ERCC1, FNTB, GAB1, GLCE, GPR135, GSK3B, GTPBP2, HOXA3, KIF13A, MMD, MPV17L, NFKB1, NOL4L, PDE4D, PHLDB1, PMP22, PSD4, PTCH1, PXK, RAB36, S100A10, SARNP, SPATA20, SRPX2, TANC1, TBX2, TMEM67, TNFAIP8, TP53, VAMP1, VPS36, ZDHHC20, ZFP14, ZMYM5, ZNF34, ZNF521, ZNF546

Column: 41598_2025_86694_MOESM1_ESM.pdf-168-CTSZ
Genes (45): ABAT, ABHD15, ABHD8, AGAP2, AIF1L, ANO8, ATG2B, ATPSCKMT, B4GALT6, CCDC163, CELSR1, CIRBP, CKAP2L, CLASP1, CLHC1, CNKSR2, CREBL2, CSAD, DCPS, FAM114A1, FBXO27, GABARAP, GGT7, GPAA1, HDAC4, IRF1, LEPROT, MAP1A, MINPP1, NACC2, NFE2L3, NOMO2, PLA2G6, PLEKHG1, RBM5, RBPJ, SLC35B2, SMIM29, ST3GAL3, TCTN2, TMEM14A, TRNP1, TTC13, ZDHHC14, ZNF821

Column: 41598_2025_86694_MOESM1_ESM.pdf-169-SLC12A7
Genes (48): ABHD6, ACP6, ANK3, ARHGEF11, BSCL2, CAPN5, CCDC28B, CD83, CEP70, CLDN4, DNM1, ETV4, FAM3C, FOXD2, FOXF1, GABRA3, GPR137, GPRASP3, HPS5, KCNAB2, KCTD15, LHFPL2, MYO5A, NET1, PCDHB7, PITPNM2, POPDC3, PRKACB, RMDN2, SEC31B, SESTD1, SLC22A4, SLC44A1, SLCO4A1, SUSD5, TAPT1, TBC1D19, TEF, TIAM2, TIMP1, TMEM17, TMEM198, TOM1L2, UHRF2, VPS37D, WNK4, ZDHHC13, ZFYVE28

Column: 41598_2025_86694_MOESM1_ESM.pdf-170-NRG2
Genes (48): ADAM23, ARHGAP33, ARL6IP5, ATP1A1, CALB2, CCDC24, CCNJL, CUEDC1, DNAJC4, DPY19L1, EHBP1, ELAPOR2, EMILIN1, ENDOD1, FAM43A, FAM89B, FRMD4A, GXYLT2, HFE, IDUA, IFI35, IFT122, IFT88, IGFBP7, ING4, KIAA0513, LMLN, MARCKSL1, MCL1, MTHFD2L, NID1, PCDH10, PI15, PLIN2, RABL2A, RARG, SEMA4C, SGCB, SLC16A9, SLC4A3, SMAD6, SORBS1, SPATS2L, SUMF1, TESK2, TGFBR2, UGT2B7, UPP1

Column: 41598_2025_86694_MOESM1_ESM.pdf-171-LPXN
Genes (47): ADAM12, ADAM8, ALAD, ANGPTL2, ANTXR2, APOBEC3G, ARHGEF37, BICD1, CACNA2D1, CCNG2, COL6A2, CPS1, CYB5D2, ELOVL4, FZD9, GALNT5, GNE, HMGA2, HPCAL1, ITPRID2, KIAA1755, LAMC1, LGALS1, LMNA, LRRC73, NT5E, OSBPL5, PBXIP1, PDK2, PDLIM4, PKD2, PLCB1, PRR4, SAT1, SERPINB8, SIK2, SLC16A4, SLC27A1, SOCS6, TCP11L2, TCTN1, TGFBR3, THBS3, TTLL3, WWP2, YPEL2, ZNF517

Column: 41598_2025_86694_MOESM1_ESM.pdf-172-PLCD1
Genes (48): AAMDC, ABTB1, ACVR1, ALDH3A2, APLP2, BCAS3, CA5B, CABLES2, CCDC121, CCDC159, CEP19, CMPK2, CNR1, CRISPLD1, EPS8, ERMAP, FAM107B, FGFR3, FMNL3, GALNT2, GLB1L, GNG4, HGSNAT, ID1, KLHL22, LMBRD1, LYST, MMP14, MOCOS, NDE1, PAG1, PAQR4, PCDHGA1, PCYOX1L, PIR, PLA2R1, PRKAR1A, PSKH1, RAB13, RAB38, SASH1, SEZ6L2, SPATA17, SRGAP2, TAPBPL, TMEM158, TNS3, ZBTB38

Column: 41598_2025_86694_MOESM1_ESM.pdf-173-VIM
Genes (48): ABR, BBS12, BMP6, BTG1, C6orf141, CARD19, CCDC40, CPT1A, DUSP4, DUSP6, EFCAB13, EVA1C, FAM184A, FAM222A, FARP1, FGFRL1, GAREM1, GFPT2, GPC6, H6PD, HAS3, HMG20B, IFT80, IRF2BPL, KYNU, LGR4, LMNTD2, LRRC46, LSR, MYLIP, MYO1E, NAB2, NOVA1, NPTXR, NQO1, PC, PHC2, POU3F2, PRNP, QPCT, SNRPB2, TOP6BL, TRIOBP, TSHZ3, TTC28, VWA5A, ZNF117, ZNF75D

Column: 41598_2025_86694_MOESM1_ESM.pdf-174-CTD-2044J15
Genes (46): ACSL3, AQP3, ARHGAP5, ARHGEF6, ARHGEF9, ATP7A, B3GNT5, CDC42EP3, CDH12, CDK19, CDKN2C, CNIH3, CRLF1, CYP27A1, DLG3, DRC3, EFNB2, EMP2, ETV5, FAM234A, FMNL2, GNAS, HBP1, IL11RA, IL22RA1, ITGAV, LMCD1, LTBP3, MBNL3, MEGF8, MFSD12, NBEA, PHF10, PLEKHH2, PPFIBP1, RCBTB2, RGS17, ROM1, S100A4, SEMA3A, SNX10, SOS2, STK17A, THSD4, UST, VMAC

Column: 41598_2025_86694_MOESM1_ESM.pdf-175-KALRN
Genes (48): AGA, AHRR, ARSL, BMP8B, C2orf81, CADM1, CAVIN3, CILK1, CNP, CNTRL, COL16A1, CRYL1, CXXC5, DIXDC1, DLX2, ETFB, FAXDC2, FHDC1, FRMD3, GPT, IFNAR2, JADE2, KIAA1549L, LAMA2, LNX1, MRC2, MUC15, MXD3, PPP4R4, RAP1GAP, RBM47, S100A6, SALL1, SAMD14, SCN1B, SEMA3C, SFT2D2, SHISA4, SLFN5, SNTB2, ST6GAL1, SYNJ2, TBC1D8, TBX19, TLE2, TMEM164, TTLL7, ZNF385A

Column: 41598_2025_86694_MOESM1_ESM.pdf-176-ACSS2
Genes (49): ADGRF1, ARHGAP26, CAMK4, CAT, CDK2AP1, CMTM7, CPE, CYP1B1, DOCK4, GPR37, GULP1, ICOSLG, KAT2B, KCNIP3, LHX1, MYH15, NALF1, NCOA7, NIPAL3, NRP2, OSBPL10, PCDH9, PDE9A, PGAP3, PHYHIP, PIK3R3, PIP5KL1, PLAT, PLD1, PRKG1, RCAN3, RPGR, SEMA3B, SFMBT2, SH3PXD2A, SLC5A3, SPATA13, ST3GAL4, STK32B, SULF2, TENT5B, TGFB3, TLR6, TP73, TRIB1, WBP1, WNT5A, ZNF235, ZNF827

Column: 41598_2025_86694_MOESM1_ESM.pdf-177-ABCA1
Genes (45): ACOX2, AHR, AOPEP, B4GALNT1, CARF, CCDC92, CTSF, DISP1, DMRTA1, DUSP10, ENC1, FHOD3, FUT8, GOLGA7B, GSAP, HIPK2, IFNGR2, INAVA, KHDRBS3, LCTL, LYPD3, MAP2K6, MOXD1, PAPSS2, PBX1, PCDHGA7, PHLDA1, PLXNB3, PPARG, PPP1R3F, RHBDF1, RNF157, S100A13, SH3KBP1, SIPA1L2, SLC7A11, SLCO3A1, SPARC, STON1, SYNE2, TMEM117, UBE2F, WDR72, WIPF1, ZNF608

Column: 41598_2025_86694_MOESM1_ESM.pdf-178-ZNF365
Genes (47): ABCC3, ADGRL4, ANKRD50, ANPEP, AP3B2, BRME1, C1QTNF1, CDON, CLMP, DAAM2, DCHS1, DYNLT3, ESPN, FAM78B, HS3ST1, HTR7, LEMD1, LTBP1, MAML2, MEF2C, MEOX2, MMP2, MOSMO, MXRA8, NTM, PCDHB11, PCDHGC3, PHLDA2, PROX1, PTHLH, RAB17, RASSF8, RNF125, S1PR2, SH3TC2, SLC12A2, SLC22A17, SMIM14, SPATA6, TBXAS1, TCF7L2, TEKTIP1, TLR4, TMCC3, TSC22D1, XYLT1, ZNF362

Column: 41598_2025_86694_MOESM1_ESM.pdf-179-GRK5
Genes (49): ADAMTS9, AMOTL1, ARHGAP12, ARHGEF40, ARRDC3, ATP2B4, ATP6V0A4, ATXN1, BIN3, BMERB1, CD58, CEND1, CLMN, COL6A1, CYB5R2, CYP4X1, DHRS3, EDNRA, EYA4, GAS1, ISG20, KANK1, KCNN4, KLF12, LIMCH1, LPAR6, LRATD2, MELTF, MFAP2, PDZD2, PIANP, PITPNC1, PXDN, RNF144A, RTKN, SECTM1, SLC25A45, SLC67A1, SPRY1, SRPX, SSBP2, TIGD4, TMEM47, TNFRSF21, TNFRSF9, TRPV4, TTLL1, UGT8, ZNF469

Column: 41598_2025_86694_MOESM1_ESM.pdf-180-IL8
Genes (46): ABTB2, ADAM19, ADGRG1, ANKH, ARHGAP31, C3orf70, CCDC149, CNTN3, COL18A1, CTNNBIP1, EDNRB, EGR2, EPHA7, ERRFI1, FAM20C, GLT8D2, GNG7, GRAMD1B, GRIK2, IGSF3, IL1A, IL1RAP, INHBA, KCNS3, KLF9, MAB21L1, MDGA1, NPAS2, PCDH18, PRRT2, PRSS12, PYROXD2, RAB4B, RCAN1, RETREG1, SEC14L2, SH2B3, SLC20A1, SLC5A12, SPOCK1, SPRY2, ST8SIA1, ST8SIA4, TANC2, TMTC2, VAT1L

Column: 41598_2025_86694_MOESM1_ESM.pdf-181-DEPTOR
Genes (51): ADAMTS3, ASAP3, BEND6, CBR3, CNIH2, CNTNAP3B, COLEC12, CSPG4, CXCL1, DACT1, DNM3, ETV1, FGF12, FZD7, GBP2, GJB1, HEY1, IKZF2, IL13RA2, KIAA0040, KIAA1217, LOXL4, LPCAT2, LRAT, MAF, MMP17, NHSL1, NOX4, NRP1, P2RX6, PAQR8, PCDH1, PDE4B, PDK4, PLEKHA4, PLPP4, RAB9B, RELL1, RLBP1, RNF182, SERPINA1, SLC26A4, STX1A, SYNM, TFAP2C, TMX4, TRIB2, TRIM62, TSPAN13, TXK, ZCCHC24

Column: 41598_2025_86694_MOESM1_ESM.pdf-182-UNC5D
Genes (49): ADAMTS15, ADGRL3, AIM2, ALDH1A3, AMOT, B3GAT1, BFSP1, C10orf90, CD109, CEMIP2, CIITA, ERO1B, EYS, FBXO32, FRMPD4, FXYD3, GPR153, GRAMD1B, ISLR, ITGA6, KRCC1, LMTK1, LONRF2, LOXL3, LRIG3, LRP1B, MAML3, MSC, NR4A2, OLFML2A, PCSK1, PDE10A, PDGFRA, PHEX, RFTN2, RIPK4, S100A1, SCG2, SETBP1, SHROOM4, SLC1A1, SNTB1, SORCS1, ST3GAL5, TAFA2, TRAF1, TRIM2, TRIM9, VGF

Column: 41598_2025_86694_MOESM1_ESM.pdf-183-THBS2
Genes (50): ABHD17C, ARNT2, BAMBI, BRINP2, CD200, CD74, CEMIP, CHST6, COL9A2, COXFA4L3, CTHRC1, CXCL3, CYP27C1, DMRT2, EPHA4, FGF13, FOLH1, FREM2, FZD1, HLA-DRB5, INPP5F, ITGA1, ITGA10, ITGB8, JAG1, LRRK2, MANSC1, MRGPRX4, MUC5B, NES, NLGN1, NREP, NTSR1, PFKFB4, PLA2G7, PLP1, PTGES, PYGB, RNF150, SERPINE2, SHC4, SIRPB1, SLITRK6, SOX6, STRA6, SVIL, TAFA3, TIMP3, TMEM229B, TRPM8

Column: 41598_2025_86694_MOESM1_ESM.pdf-184-RHOJ
Genes (47): ABCA10, ACAN, AFAP1L2, AGMO, AMACR, ANO1, BCL2A1, CAPS, CDH19, CHRM3, COL22A1, COL6A3, CORO2B, CPN1, EPHB3, EXTL1, FCGR2A, FLT1, GAS7, GLDC, GNG2, GSN, HEY2, HIVEP3, ID4, IL18R1, LINGO2, LYPD1, NRCAM, OPRD1, PMEPA1, PRSS33, PTN, RAMP1, S100B, SDC3, SERPIND1, SERPINF1, SFRP1, SHROOM2, SLC24A3, SLC26A2, SOBP, SOX10, TGFA, TMPRSS5, WSCD1

Column: 41598_2025_86694_MOESM1_ESM.pdf-185-MIA
Genes (42): ATOH8, B3GNT7, CD96, CDKN1C, CHST1, CNTNAP3, COL9A3, DNAH9, EGR3, ENPP2, EPHA3, ERBB3, FABP7, FCRLA, FLRT3, FZD8, GRM8, HES1, HR, HTRA1, IGFBP5, ITIH6, LAMA4, LSAMP, MMP16, NFATC2, PLEKHB1, PRRX1, PTPRZ1, PXYLP1, RIPOR2, SERPINA3, SERPINA5, SHISA2, SNED1, SOX5, SPRY4, SYTL5, TESC, TNFRSF19, UCN2, VIT

Column: 41598_2025_86694_MOESM1_ESM.pdf-186-COL15A1
Genes (21): ABCA6, APOD, ARPP21, ART3, CHRDL1, COL19A1, EYA1, HMCN1, ITGA9, ITGB3, ITIH5, MGP, NPPC, PDE3A, PKNOX2, RXRG, SLC24A2, SOD3, TFAP2B, TNC, ZP4
